Paper: PMC3836776 (part 1 of 16)
Source: Rummagene, which extracts columns of genes from supplementary tables. Genes are given as human symbols even where the study used another organism, and not in the table's order.

Column: pone.0079886.s002.xlsx-UP_genes_12_vs_0-Gene_Symbol
Caption: Data S1 and **S2**  Gene expression profiling data. HEK293T cells were infected with CHIKV and gene expression profiling was done at 0, 12 and 24 hr post infection. The excel file sheets specifying genes found to be more than 1.5 fold upregulated or downregulated at 12 and 24 hr post CHIKV infection as compared to 0 hr are shown along with the fold change values. The details of the profiling are given in Methods section. Hierarchial clustering of differentially expressed genes (>1.5 fold, p<0.05) in response to CHIKV infection at 12 and 24 hr as compared to 0 hr control in HEK293T cell line is also shown. A and B refer to the biological replicates.(XLSX)  Click here for additional data file
Genes (1027): AASS, ABCA1, ABCG1, ABHD17C, ABHD3, ABI1, ABI2, ABR, ABRAXAS1, ACBD4, ACBD5, ACOT13, ACSM3, ACVR1, ACVR1B, ADAT2, ADK, ADM, ADPRM, ADRB1, ADSS1, AFF3, AFF4, AFTPH, AGGF1, AGO3, AHI1, AIDA, ALDH1A2, ALDH7A1, ALKBH1, AMIGO2, AMOT, ANAPC10, ANK2, ANK3, ANKDD1A, ANKRD13C, ANKRD17, ANKRD34B, ANKRD37, ANO5, ANO6, ANP32E, APP, APPBP2, APPL1, ARAP2, ARG2, ARHGAP29, ARHGEF3, ARHGEF9, ARID5B, ARL6, ARPP19, ASNSD1, ATF2, ATG10, ATG3, ATM, ATP11B, ATP8A1, ATRX, ATXN3, B4GALNT1, BASP1, BCAR3, BCAT1, BCHE, BCL11A, BCL6, BCLAF3, BDP1, BEND4, BICD2, BKGD, BLOC1S5, BMAL1, BMPER, BMPR1A, BMPR1B, BNIP3L, BPNT1, BRCA1, BRWD1, BTAF1, BTF3L4, BTN2A2, C17orf58, C1orf54, C4orf46, C8orf76, C9orf72, C9orf85, CA13, CACNB4, CACYBP, CALCB, CALD1, CALML4, CAMK1D, CAMTA1, CAPRIN2, CARMIL1, CARNMT1, CBLB, CBX5, CCDC112, CCDC181, CCDC6, CCDC80, CCDC88C, CCDC90B, CCNJ, CCP110, CD302, CD55, CDADC1, CDC25A, CDC27, CDC37L1, CDH1, CDK5R1, CDK6, CDS1, CELSR2, CENPF, CENPL, CENPP, CEP170, CEP19, CEP20, CEP44, CEP57, CEP57L1, CETN3, CHCHD7, CHD7, CHD9, CHRAC1, CHRNA5, CHST9, CIAO2A, CILK1, CLEC2D, CLEC4A, CLGN, CLK4, CLTCL1, CMC1, CNEP1R1, CNOT8, CNPY2, CNST, CNTN1, COA5, COL13A1, COL14A1, COL25A1, COL4A6, COL5A1, COL5A2, COL9A3, COMT, CPE, CPEB2, CPEB4, CPNE3, CRACR2A, CRCP, CREB1, CREB3L2, CREB5, CREBBP, CREBRF, CRYM, CSAD, CSNK1G1, CSNK1G3, CSNK2A2, CSPP1, CTDSPL2, CTSV, CTTNBP2, CTTNBP2NL, CWC22, CWC27, CXCR4, CYP51A1, CYSTM1, CYTH3, DCAF16, DCPH1, DDB2, DDIT4, DDX17, DEK, DEMA1, DENND3, DENND4A, DHFR, DHRS7, DICER1, DIXDC1, DLG3, DLL1, DMAC1, DMXL1, DNAJC21, DNAJC27, DNAL1, DOCK4, DOCK9, DPP4, DRAM1, DSE, DSN1, DTWD1, DUSP8, DYRK3, DZIP1, EDEM3, EDIL3, EDNRA, EDNRB, EEF1AKMT2, EEF2K, EFCAB14, EFEMP1, EFHD1, EFNA4, EIF2AK1, EIF2AK3, EIF4E, EIF4G3, ELAVL2, ELK3, ELMOD2, EML5, EMP2, EMSY, ENAH, ENPP5, ENTREP3, EPCAM, ERCC8, ERO1A, ESCO1, ESF1, ESRRG, ETFDH, ETV1, F11R, F3, FADS1, FAHD1, FAM135A, FAM13C, FAM184A, FAM199X, FAM53A, FAM76A, FAM76B, FANCD2, FBXL16, FBXL20, FBXL4, FBXO3, FBXO38, FBXO45, FBXW11, FCHSD2, FER, FGF2, FKBP1A, FKBP7, FLRT3, FLT1, FN1, FNBP1L, FOXF1, FOXN2, FOXN3, FOXP1, FOXRED2, FRA10AC1, FREM2, FRMD4B, FUBP3, FXR1, FYCO1, FYRD1, G2E3, GAB1, GABPB1, GALK2, GAP43, GATA3, GCFC2, GCNT1, GDPD1, GFPT1, GGPS1, GHR, GIN1, GIT2, GJC1, GK5, GKAP1, GLDC, GLIS2, GLRX, GNE, GNG12, GNG2, GNL3L, GNPDA2, GNPTAB, GOLGA3, GOLGA8A, GORAB, GPALPP1, GPC2, GPC4, GPD1L, GPM6A, GPN3, GPR155, GPR160, GPX8, GRAMD1B, GRB14, GREB1, GRIP1, GSTO2, GULP1, GYPC, H2AZ2, HAUS2, HAUS6, HDHD2, HDIP1, HEATR5A, HECTD2, HERPUD2, HEY2, HIVEP1, HLA-F, HMGCS1, HMGN5, HOMER1, HOOK3, HOPX, HOXB3, HOXB5, HPS4, HPSE, HRK, HS2ST1, HSBP1L1, HSD17B11, HSP90B1, HSPA13, HSPA1B, HSPA8, HYCC2, IBTK, ICE2, ID2, IER3, IFNLR1, IFT74, IFTAP, IGDCC4, IGF2BP2, IGFBP5, IGFBP7, IKZF2, IL12A, IL17RD, INHBE, INPP5F, INSIG1, INTS6, IPO5, IQGAP1, IRAK2, IRF2, IRF2BPL, ITGA6, ITGB1, ITGB3BP, ITPR1, JADE1, JAG1, JMJD1C, JPH1, JUN, KANK1, KANSL1, KBTBD3, KCNC4, KCNG3, KCNH2, KCNJ11, KCNK1, KCNT2, KCTD10, KCTD18, KDM4B, KHDRBS3, KIZ, KLF10, KLF7, KLF9, KLHL23, KLHL28, KLHL8, KLLN, KLRG1, KMT2E, KNOP1, KRABD5, L2HGDH, LAMB1, LATS2, LAYN, LCORL, LDHC, LEPR, LETM1, LHX1, LHX8, LIMCH1, LIMD1, LIN7A, LIPT1, LITAF, LMBR1, LMO2, LMO7, LOX, LPIN2, LRATD2, LRBA, LRP11, LRP2, LRP4, LRRC28, LRRC3, LRRC57, LRRC69, LRRFIP1, LSM11, MAGOHB, MAK, MAP1B, MAP3K15, MAP3K2, MAP4K5, MAP9, MAPDA, MAPT, MATCAP2, MBD4, MBNL2, MCCC2, MCFD2, MCM8, MCM9, MCUB, MDM4, MED13L, MED21, MED31, MEF2A, MEF2D, MEIS1, MET, METTL15, METTL5, MEX3B, MEX3C, MFAP3L, MFSD8, MGA, MGST1, MICB, MICU3, MIER1, MIMS1, MINAR1, MIPOL1, MKX, MLF1, MMUT, MOB1A, MOSPD2, MPHOSPH9, MPP7, MPPED2, MRC2, MRPL30, MRPS14, MRS2, MRTFB, MTAP, MTHFD1L, MTRFR, MYCBP, MYCL, MYLIP, MYLK, MYO10, MYO1E, MYO5A, MYO6, NAA15, NAA16, NAA25, NAB1, NABP1, NADK2, NAPEPLD, NAV1, NBEA, NCAPG2, NCOA3, NDC1, NDNF, NDST1, NDUFAF7, NDUFB6, NDUFS2, NDUFV3, NEDD1, NEFL, NEK1, NEK6, NEMF, NEXN, NFE2L3, NFKBIZ, NFX1, NHLRC2, NHLRC3, NHSL1, NID2, NIPA1, NNT, NPHP3, NPNT, NPY1R, NRCAM, NRIP1, NRXN3, NSD1, NSG1, NSUN6, NT5C2, NTAQ1, NUDCD1, NUDT12, NUDT21, NUMB, ODF2L, OGFRL1, ONECUT2, OSBPL1A, OSBPL6, OSBPL8, OSGEPL1, OSR2, OSTM1, OTUD4, OXR1, OXTR, P4HA1, PABPC4L, PALM, PALS1, PANK1, PANK3, PAPOLG, PAQR5, PARD6B, PARP1, PATJ, PAWR, PAX6, PBX1, PCBP2, PCDH18, PCDH9, PCGF5, PCLAF, PCMTD1, PCNX4, PCSK6, PDCD6, PDE5A, PDGFRL, PDK1, PDK4, PDS5B, PDZRN3, PELI1, PEX1, PGAP1, PGGT1B, PHACTR2, PHAX, PHC3, PHF3, PHLDB2, PHTF2, PIBF1, PIGX, PIK3IP1, PLA2G12A, PLAG1, PLAGL1, PLCB4, PLD1, PLOD2, PM20D2, PMEPA1, PMS1, PNISR, PNPLA8, PNRC1, POC1B, POFUT3, POLK, POLR1E, PPIG, PPM1B, PPM1D, PPP1R12A, PPP1R3E, PPP1R8, PPP2R3C, PPP4R2, PPP4R4, PRDM8, PRMT3, PROS1, PRP4K, PRPF39, PRR15, PRRC2C, PSME2, PTBP2, PTBP3, PTCH1, PTER, PTGR2, PTGS2, PTPN3, PTPRF, PTPRS, PTX3, PXMP2, QKI, QPCT, RAB18, RAB26, RAB29, RAB33B, RAB39B, RABGAP1L, RAD51AP1, RALA, RAPGEF5, RASA4, RBIS, RBM15, RBM18, RBM20, RBMS1, RCOR3, RDH11, RECK, RETREG1, RFESD, RFFL, RFX2, RGS10, RGS2, RGS5, RHOBTB1, RHOBTB3, RHPN2, RIC1, RIPK2, RIT1, RMI1, RNF11, RNF125, RNF128, RNF13, RNFT1, RO60, ROBO2, ROR2, RORA, RPE, RPGRIP1L, RPIA, RPL22L1, RPL31, RPL37A, RPS29, RPS6KB1, RRAGD, RREB1, RSF1, RSRC2, RSRP1, RTN4, RUBCNL, RUNDC3B, S1PR1, SAFB2, SAMD4A, SAMTOR, SAP30L, SAT1, SATB1, SBF2, SCAMP1, SCLT1, SCRN3, SDHB, SEC24A, SELENOP, SEMA3C, SEMA3D, SENP7, SERAC1, SERTAD4, SETDB2, SFXN1, SGTB, SH3BP5, SH3GL3, SH3RF1, SH3YL1, SHISA3, SHPRH, SIAE, SIPA1L2, SIX4, SKIDA1, SLC12A4, SLC17A5, SLC22A15, SLC25A27, SLC2A13, SLC35D3, SLC35F5, SLC39A6, SLC8A1, SLC9A2, SLCO4C1, SLF1, SLMAP, SMAD2, SMAD6, SMC2, SMIM12, SMIM8, SNAPC1, SNRNP48, SNX13, SNX16, SNX24, SNX25, SOCS5, SOCS6, SOD2, SORBS1, SOX21, SOX4, SOX7, SP8, SPAG9, SPATA33, SPIDR, SPIRE1, SPOCK3, SPRED1, SPRYD4, SRRM2, SSR1, ST6GAL1, ST6GALNAC3, ST8SIA4, STARD9, STC2, STIL, STK35, STK4, STMN3, STRBP, STRN3, STYX, SUGT1, SUMO1, SUMO3, SUN1, SUSD6, SUZ12, SYNCRIP, SYT11, SZRD1, TAB3, TADA3, TAF1A, TAF1B, TAF9, TAOK3, TASP1, TATDN1, TATDN3, TBC1D32, TBC1D8B, TBCCD1, TBP, TC2N, TCERG1, TCF12, TCF7, TENT4B, TENT5C, TEP1, TET1, TFDP2, TGM2, THAP2, THAP5, THOC2, THRB, TLCD5, TMA16, TMCC3, TMED4, TMEFF1, TMEM100, TMEM106B, TMEM108, TMEM123, TMEM135, TMEM144, TMEM161B, TMEM237, TMEM245, TMEM25, TMEM255A, TMEM45A, TMEM65, TMEM67, TMEM68, TMF1, TMPO, TMTC3, TNNT1, TNRC6A, TOM1L1, TOP1, TPD52, TPM1, TPM2, TPM4, TPMT, TPRKB, TRAPPC13, TRAPPC2, TRIM13, TRIM2, TRIM23, TRIM35, TRIM7, TRIM8, TRIM9, TRNT1, TSLIG1, TSNAX, TSPAN13, TSPAN2, TSPAN7, TTC39C, TTC9C, TUBB8, TUBE1, U2AF2, UBA2, UBE2H, UBE2K, UBE2L6, UBE2V1, UBE2W, UBE3D, UBL5, UBLCP1, UBR3, UBXN7, UFM1, UGGT2, UQCRB, UQCRHL, USF2, USP10, USP25, USP31, USP32, USP46, USP6NL, VAMP4, VASH2, VAV3, VCAN, VDR, VEGFA, VGLL3, VLDLR, VWA8, VWDE, WASHC4, WDR17, WDR33, WDR4, WDSUB1, WLS, XRRA1, YAF2, YEATS2, YIPF4, YIPF5, YPEL2, YTHDC2, ZBED11, ZBED4, ZBTB1, ZBTB14, ZBTB21, ZBTB4, ZBTB41, ZBTB6, ZBTB8A, ZC3HAV1L, ZCCHC10, ZCCHC2, ZDHHC11, ZDHHC2, ZEB2, ZFP1, ZFP14, ZFR, ZFX, ZFYVE16, ZIC3, ZKSCAN3, ZMYM2, ZMYM5, ZMYM6, ZNF148, ZNF169, ZNF175, ZNF184, ZNF197, ZNF2, ZNF202, ZNF226, ZNF23, ZNF236, ZNF250, ZNF264, ZNF267, ZNF268, ZNF273, ZNF276, ZNF277, ZNF292, ZNF326, ZNF345, ZNF354B, ZNF397, ZNF398, ZNF423, ZNF440, ZNF441, ZNF449, ZNF451, ZNF480, ZNF484, ZNF490, ZNF546, ZNF551, ZNF552, ZNF555, ZNF559, ZNF562, ZNF564, ZNF570, ZNF571, ZNF585A, ZNF609, ZNF621, ZNF624, ZNF638, ZNF639, ZNF644, ZNF674, ZNF695, ZNF721, ZNF766, ZNF780A, ZNF8, ZNF800, ZNF823, ZNF83, ZNF92, ZNRF1, ZRANB3, ZXDB, ZYG11A

Column: pone.0079886.s002.xlsx-Down_genes_12_vs_0-Gene_Symbol
Genes (709): AAAS, AAMP, AASDHPPT, ABCD3, ABCE1, ABCF2, ABT1, ACTB, ACTN1, ACTN4, ADI1, ADISSP, ADPRS, ADRM1, ADSS2, AEN, AFG3L2, AGPAT4, AHCYL1, AK1, AKAP1, AKT1, AKT1S1, ALCAM, ALDH1A2, ALKBH6, ANAPC2, ANLN, AP1M1, AP1S1, AP2M1, AP3D1, AP3M1, AP5S1, APH1A, APLP2, APP, ARAF, ARF5, ARFIP2, ARHGAP19, ARHGDIA, ARID1A, ARID4B, ARL2BP, ARL5A, ARL6IP1, ARL6IP4, ARMC6, ARPC4, ASAP1, ASPM, ATF3, ATL2, ATP5F1A, ATP6V0B, ATP6V0C, ATP6V0D1, ATXN2, ATXN7L3B, B3GNT2, BAG5, BAK1, BANF1, BAX, BAZ1A, BBLN, BCCIP, BCL7C, BIN3, BIRC5, BLMH, BMI1, BRCA1, BRD4, BRD9, BRI3BP, BRMS1, BSDC1, BSG, BTBD2, BTBD3, BUB3, BZW1, BZW2, CAB39, CADM1, CAMK2G, CAP1, CAPNS1, CAPRIN1, CAPZA1, CASD1, CBX5, CCDC124, CCDC71, CCDC86, CCNG2, CCNI, CCNL1, CCNL2, CD151, CD81, CD99, CDC14B, CDC20, CDC23, CDC27, CDC37, CDC42BPA, CDC42SE2, CDC50A, CDC5L, CDCA8, CDK2AP2, CDK4, CDK8, CDT1, CELF2, CENPF, CENPT, CEP20, CERK, CFL1, CHCHD4, CHD7, CHMP6, CIAPIN1, CIRBP, CIZ1, CKAP5, CLASP2, CLINT1, CLPTM1, CLSPN, CLTB, CLTC, CLU, CNDP2, CNOT3, COPA, COPB2, COPE, COPG2, COPS7A, CRK, CROT, CSDE1, CSE1L, CSK, CSNK1E, CST3, CTNNB1, CTPS1, CTSA, CYP1B1, DARS2, DCTD, DCTN5, DCXR, DDX3X, DEPDC7, DEXI, DHFR, DHX37, DHX9, DIS3L, DKC1, DLAT, DLST, DNAJB6, DRAP1, DSG2, DSP, DUS3L, DUSP1, DUSP3, DZIP3, E2F4, ECT2, EEF1A2, EI24, EIF3B, EIF3M, EIF4A2, EIF4G1, EIF4G2, EIF5, ELAVL1, EMP3, ENSA, EPHX1, EPHX2, ERCC4, ERI3, EXOC5, EXOC6, FAR1, FASN, FASTK, FBXL15, FBXO3, FEM1A, FEN1, FHL1, FLNA, FMR1, FUBP1, FYTTD1, FZD6, G3BP1, G3BP2, GALNT11, GANAB, GAPVD1, GAR1, GCAT, GDI1, GEN1, GET3, GFM2, GFUS, GLS, GNA11, GNB2, GPAA1, GPALPP1, GPS1, GPS2, GPX3, GRINA, GSPT2, GTF3C1, GTSE1, GULP1, H1-0, H1-10, H2AC25, H2AZ2, HAUS6, HCCS, HDAC8, HEXA, HIF1A, HIGD2A, HJURP, HMGB1, HMMR, HMOX1, HNRNPD, HNRNPDL, HNRNPF, HNRNPH2, HNRNPL, HNRNPM, HNRNPUL1, HOXD11, HOXD9, HRAS, HS6ST2, HSPA5, HSPA9, HSPBP1, HSPH1, HYOU1, ID1, IGF2BP1, IKBKG, IL10RB, ILK, IMP3, IMPDH1, IP6K2, IPO11, IPO13, IQGAP1, JAGN1, KBTBD6, KCTD18, KCTD3, KDELR1, KDM3B, KIF11, KIF23, KIF2C, KLC1, KLHDC10, KLHDC3, KLHL13, KLHL9, KMT5B, KRIT1, LAGE3, LAMP2, LAMTOR1, LANCL1, LARP1, LBR, LGMN, LMAN1, LOXL1, LPXN, LRRC41, LSM10, LTV1, LUC7L2, LYN, LYPLA1, MACROH2A2, MAEA, MAGED1, MAGED2, MANBAL, MANEA, MANSC1, MAP1LC3B, MAPK6, MAPRE2, MAT2A, MAZ, MCL1, MCM6, MCM7, MCM8, MCRIP2, MCRS1, ME2, MED13, MED18, MEF2C, MFN2, MFSD1, MGAT4B, MICU1, MKI67, MLEC, MLF2, MPDU1, MRPL12, MRPL2, MRPL20, MRPL38, MRPL4, MRPS16, MRPS27, MSH6, MTA2, MTG1, MTMR14, NAA10, NAA40, NACC2, NADK, NAP1L2, NAP1L3, NAP1L4, NAPA, NAPG, NBN, NCBP2, NCKAP1, NCOR1, NCSTN, NDRG3, NDUFAF4, NDUFV3, NECAP1, NEMP1, NKIRAS2, NKX2-5, NOC2L, NOC3L, NOP58, NPLOC4, NR2C2AP, NRDC, NSMAF, NSUN2, NT5DC2, NUBPL, NUCKS1, NUDT22, NUP160, NUP50, NUP62, NUS1, OCRL, OGG1, OPA3, OS9, OSBPL8, P3H4, PABPC1, PABPC4, PAPSS1, PAQR3, PARVA, PATZ1, PBX1, PCBD1, PCGF5, PDCD6IP, PDIA3, PDIA4, PDLIM5, PDZRN3, PERP, PES1, PEX11B, PFN1, PGLS, PHB2, PHF20L1, PHKG2, PHLDA2, PI4KB, PICALM, PIGT, PIGY, PIN1, PITHD1, PITX1, PJA1, PJA2, PKM, PKN1, PLEKHB2, PLEKHG4, PLK1, PLPBP, PLXNB2, PMPCA, PNPLA6, POLE3, POLR1F, POLR2C, POLR2E, PPIA, PPIF, PPP1CB, PPP1R12C, PPP2R1A, PPP4C, PPP4R1, PPP4R3B, PPP6R3, PRC1, PRKAR2A, PRKCSH, PRP4K, PRPF19, PRPF31, PRPF4, PRR22, PRRC2A, PRSS23, PSMA1, PSMB2, PSMC4, PSMD1, PSMD11, PSMD13, PSMD2, PSMD3, PSME3, PSMG4, PSPH, PTCD3, PTDSS1, PTGES2, QTRT1, R3HCC1, RAB29, RAB5B, RAB5C, RAB5IF, RAB7A, RACGAP1, RAD23B, RALGDS, RALY, RANBP3, RANBP6, RANGAP1, RASA1, RBFOX2, RBM14, RBM22, RBM27, RBM38, RBM42, RBM48, RBM5, RBMX, RCC1L, RDX, RFLNB, RIC8A, RIOK1, RNF145, RNF167, RNF220, RNF26, RNF6, RNGTT, RNPS1, RPL7L1, RPS14, RPUSD3, RRP1, RTN4, RWDD4, S100A11, SAFB, SALL2, SAMD1, SAMHD1, SCAMP3, SCYL1, SDHC, SEC23A, SEC23IP, SEPHS2, SERP1, SERPINH1, SH3GLB2, SIAH1, SIGMAR1, SLC12A2, SLC16A1, SLC16A9, SLC1A5, SLC25A24, SLC25A32, SLC25A4, SLC35A4, SLC35B1, SLC35B2, SLC35B4, SLC35C1, SLC38A7, SLC3A2, SLC4A2, SLC6A8, SMARCB1, SMARCE1, SMTN, SNRNP48, SNRPA, SNRPB, SNX17, SOX2, SP1, SPOP, SPTAN1, SPTLC1, SRI, SRM, SRPRA, SRRM1, SRSF1, SRSF11, SRSF2, SRSF4, SRSF5, SRSF6, SSBP4, SSR1, STARD10, STARD7, STAT1, STIP1, STK25, STK3, STOM, STT3B, STX3, SUB1, SUCO, SUMO3, SUPT4H1, SURF4, SYNCRIP, SYNGR2, SZRD1, TACC3, TADA3, TAF9B, TARS2, TBL1XR1, TBX1, TCEA1, TCEAL8, TCERG1, TCF4, TCTN1, TDG, TEX10, TEX261, TFDP1, TGFB1, TGS1, THUMPD1, TIMM44, TIMP1, TM9SF2, TM9SF3, TMBIM6, TMED9, TMEM129, TMEM134, TMEM168, TMEM170A, TMEM177, TMEM183A, TMEM41A, TMEM9B, TMPO, TNPO2, TNPO3, TOE1, TOMM22, TOMM34, TOP2A, TOR3A, TPGS1, TPM3, TPRA1, TRA2A, TRAPPC1, TRAPPC8, TRIM28, TRMU, TSC22D1, TSC22D3, TSPAN3, TSPYL1, TST, TTLL12, TUBB, TUBGCP3, TUBGCP5, TULP3, TWF1, TXN2, TXNIP, TXNRD2, TYW3, UBA1, UBAP2L, UBE2A, UBE2C, UBE2L3, UBE2S, UBE4A, UBLCP1, UQCRC1, USP14, USP46, USP8, UTP20, UTP25, VCAN, VCP, VKORC1L1, VPS45, WAC, WAPL, WDR45B, WDR46, WDR48, WDR73, WDR77, WIPI2, WSB1, WTAP, XPO4, XXYLT1, YIF1B, YIPF3, YIPF5, YWHAB, YWHAE, YWHAZ, ZDHHC16, ZFC3H1, ZFR, ZKSCAN1, ZMPSTE24, ZNF140, ZNF148, ZNF189, ZNF207, ZNF24, ZNF248, ZNF275, ZNF300, ZNF302, ZNF428, ZNF429, ZNF440, ZNF45, ZNF503, ZNF586, ZNF638, ZNF703, ZNF771, ZXDC, ZYX

Column: pone.0079886.s002.xlsx-UP_genes_24_vs_0-Gene_Symbol
Genes (1003): ABCA1, ABCG1, ABHD17C, ABHD3, ABI1, ABI2, ABR, ABRAXAS1, ACBD4, ACBD5, ACOT13, ACSM3, ACVR1, ACVR1B, ADAT2, ADK, ADM, ADPRM, ADRB1, ADSS1, AFF3, AFF4, AFTPH, AGO3, AGPAT4, AHI1, AIDA, ALDH1A2, ALDH7A1, ALKBH1, AMIGO2, AMOT, ANAPC10, ANK2, ANK3, ANKDD1A, ANKRD17, ANKRD34B, ANKRD37, ANO5, ANO6, ANP32E, APP, APPBP2, APPL1, ARAP2, ARG2, ARHGAP29, ARHGEF3, ARHGEF9, ARID5B, ARL6, ARPP19, ASNSD1, ATF2, ATF3, ATG10, ATG3, ATL2, ATM, ATP11B, ATP8A1, ATXN3, B4GALNT1, BASP1, BCAR3, BCAT1, BCHE, BCL11A, BCL6, BCLAF3, BDP1, BEND4, BICD2, BKGD, BLOC1S5, BMAL1, BMPER, BMPR1A, BMPR1B, BNIP3L, BPNT1, BRCA1, BRWD1, BTAF1, BTF3L4, BTN2A2, C17orf58, C1orf54, C4orf46, C8orf76, C9orf72, C9orf85, CA13, CACNB4, CACYBP, CALCB, CALD1, CALML4, CAMK1D, CAMTA1, CAPRIN2, CARMIL1, CARNMT1, CBLB, CBX5, CCDC112, CCDC181, CCDC6, CCDC80, CCDC88C, CCDC90B, CCNG2, CCNJ, CD302, CD55, CDADC1, CDC25A, CDC37L1, CDC42SE2, CDC50A, CDH1, CDK5R1, CDS1, CDT1, CELSR2, CENPL, CENPP, CEP170, CEP19, CEP20, CEP44, CEP57, CEP57L1, CETN3, CHCHD4, CHCHD7, CHD7, CHD9, CHRAC1, CHRNA5, CHST9, CIAO2A, CILK1, CLEC2D, CLEC4A, CLGN, CLK4, CLTCL1, CMC1, CNEP1R1, CNOT8, CNST, CNTN1, COA5, COL13A1, COL14A1, COL25A1, COL4A6, COL5A1, COL5A2, COL9A3, COMT, CPE, CPEB2, CPEB4, CRACR2A, CRCP, CREB1, CREB3L2, CREB5, CREBBP, CREBRF, CRYM, CSAD, CSNK1G1, CSNK1G3, CSNK2A2, CSPP1, CTDSPL2, CTSV, CTTNBP2, CTTNBP2NL, CWC22, CWC27, CXCR4, CYP51A1, CYSTM1, CYTH3, DCAF16, DCPH1, DCTN5, DDB2, DDIT4, DEMA1, DENND3, DENND4A, DHFR, DHRS7, DIXDC1, DLG3, DLL1, DMXL1, DNAJC21, DNAJC27, DNAL1, DOCK4, DOCK9, DPP4, DRAM1, DSE, DSN1, DTWD1, DUSP1, DUSP8, DYRK3, DZIP1, EDEM3, EDIL3, EDNRA, EDNRB, EEF1AKMT2, EEF2K, EFCAB14, EFEMP1, EFHD1, EFNA4, EIF2AK1, EIF2AK3, EIF4E, EIF4G3, ELAVL2, ELK3, ELMOD2, EML5, EMP2, EMSY, ENAH, ENPP5, ENTREP3, EPCAM, ERCC4, ERCC8, ERO1A, ESCO1, ESF1, ESRRG, ETFDH, ETV1, F11R, F3, FADS1, FAM135A, FAM13C, FAM184A, FAM199X, FAM53A, FAM76A, FAM76B, FANCD2, FBXL16, FBXL20, FBXL4, FBXO3, FBXO38, FBXO45, FBXW11, FCHSD2, FGF2, FKBP1A, FKBP7, FLRT3, FLT1, FN1, FNBP1L, FOXF1, FOXN2, FOXN3, FOXP1, FOXRED2, FRA10AC1, FREM2, FRMD4B, FUBP3, FXR1, FYCO1, FYRD1, GAB1, GABPB1, GALK2, GAP43, GATA3, GCFC2, GCNT1, GDPD1, GFPT1, GGPS1, GHR, GIN1, GIT2, GJC1, GK5, GKAP1, GLDC, GLIS2, GLRX, GNE, GNG2, GNL3L, GNPDA2, GNPTAB, GOLGA3, GOLGA8A, GORAB, GPALPP1, GPC2, GPC4, GPD1L, GPM6A, GPN3, GPR155, GPR160, GPX8, GRAMD1B, GRB14, GREB1, GRIP1, GSTO2, GULP1, GYPC, H2AZ2, HAUS2, HAUS6, HDHD2, HDIP1, HEATR5A, HECTD2, HERPUD2, HEY2, HIVEP1, HLA-F, HMGCS1, HMGN5, HNRNPD, HNRNPDL, HOMER1, HOOK3, HOPX, HOXB3, HPS4, HPSE, HRK, HS2ST1, HSBP1L1, HSD17B11, HSP90B1, HSPA13, HSPA1B, HSPA8, HYCC2, IBTK, ICE2, ID1, ID2, IER3, IFNLR1, IFT74, IFTAP, IGDCC4, IGF2BP2, IGFBP5, IGFBP7, IKZF2, IL12A, IL17RD, INHBE, INPP5F, INSIG1, INTS6, IP6K2, IPO5, IRAK2, IRF2, IRF2BPL, ITGA6, ITGB3BP, ITPR1, JADE1, JAG1, JPH1, JUN, KANK1, KANSL1, KBTBD3, KCNC4, KCNG3, KCNH2, KCNJ11, KCNK1, KCNT2, KCTD10, KCTD18, KDM4B, KHDRBS3, KIZ, KLF10, KLF7, KLF9, KLHL28, KLHL8, KLLN, KLRG1, KMT2E, KRABD5, L2HGDH, LAMB1, LATS2, LAYN, LCORL, LDHC, LEPR, LETM1, LHX1, LHX8, LIMCH1, LIMD1, LIN7A, LIPT1, LITAF, LMBR1, LMO2, LMO7, LOX, LPIN2, LPXN, LRATD2, LRBA, LRP11, LRP2, LRP4, LRRC28, LRRC3, LRRC57, LRRC69, LRRFIP1, LSM11, MAGOHB, MAK, MAP3K15, MAP3K2, MAP4K5, MAP9, MAPDA, MAPT, MATCAP2, MBD4, MBNL2, MCCC2, MCFD2, MCL1, MCM8, MCM9, MCUB, MDM4, MED13L, MED21, MED31, MEF2A, MEF2D, MEIS1, MET, METTL15, METTL5, MEX3B, MEX3C, MFAP3L, MFSD8, MGA, MGST1, MICB, MICU3, MIER1, MIMS1, MINAR1, MIPOL1, MKX, MLF1, MMUT, MOSPD2, MPHOSPH9, MPP7, MPPED2, MRC2, MRPL30, MRPS14, MRS2, MRTFB, MTAP, MTHFD1L, MTRFR, MYCBP, MYCL, MYLIP, MYLK, MYO10, MYO1E, MYO5A, MYO6, NAA16, NAA25, NAB1, NABP1, NACC2, NADK2, NAPEPLD, NAV1, NBEA, NCAPG2, NCOA3, NDC1, NDNF, NDST1, NDUFAF7, NDUFB6, NDUFS2, NDUFV3, NEDD1, NEFL, NEK6, NEMF, NEMP1, NEXN, NFE2L3, NFKBIZ, NFX1, NHLRC2, NHLRC3, NHSL1, NID2, NIPA1, NNT, NPHP3, NPNT, NPY1R, NRCAM, NRIP1, NRXN3, NSG1, NSUN6, NT5C2, NTAQ1, NUDCD1, NUDT12, NUDT21, NUMB, ODF2L, OGFRL1, ONECUT2, OSBPL1A, OSBPL6, OSBPL8, OSGEPL1, OSR2, OSTM1, OTUD4, OXR1, OXTR, P4HA1, PABPC4L, PALM, PALS1, PANK1, PANK3, PAPOLG, PAQR5, PARD6B, PARP1, PATJ, PAWR, PAX6, PCDH18, PCDH9, PCGF5, PCLAF, PCMTD1, PCNX4, PCSK6, PDE5A, PDGFRL, PDK1, PDK4, PDS5B, PDZRN3, PELI1, PEX1, PGAP1, PGGT1B, PHACTR2, PHAX, PHC3, PHF3, PHLDB2, PHTF2, PIBF1, PIGX, PIK3IP1, PLA2G12A, PLAG1, PLAGL1, PLCB4, PLD1, PLOD2, PM20D2, PMEPA1, PMS1, PNPLA8, PNRC1, POC1B, POFUT3, POLK, POLR1E, PPIG, PPM1B, PPM1D, PPP1R12A, PPP1R3E, PPP1R8, PPP2R3C, PPP4R2, PPP4R4, PRDM8, PRMT3, PROS1, PRP4K, PRPF39, PRR15, PSME2, PSPH, PTBP2, PTBP3, PTCH1, PTER, PTGR2, PTGS2, PTPN3, PTPRF, PTPRS, PTX3, PXMP2, QKI, QPCT, RAB18, RAB26, RAB29, RAB33B, RAB39B, RABGAP1L, RAD51AP1, RALA, RAPGEF5, RASA4, RBIS, RBM15, RBM18, RBM20, RBM48, RBMS1, RCOR3, RDH11, RECK, RETREG1, RFESD, RFFL, RFX2, RGS10, RGS2, RGS5, RHOBTB1, RHOBTB3, RHPN2, RIC1, RIPK2, RIT1, RMI1, RNF11, RNF125, RNF128, RNF13, RNFT1, RO60, ROBO2, ROR2, RORA, RPE, RPGRIP1L, RPIA, RPL22L1, RPL31, RPL37A, RPS29, RPS6KB1, RRAGD, RREB1, RSF1, RSRC2, RSRP1, RTN4, RUBCNL, RUNDC3B, S1PR1, SAMD4A, SAMTOR, SAP30L, SAT1, SATB1, SBF2, SCAMP1, SCLT1, SCRN3, SDHB, SEC24A, SELENOP, SEMA3C, SEMA3D, SENP7, SERAC1, SERTAD4, SETDB2, SFXN1, SGTB, SH3BP5, SH3GL3, SH3RF1, SH3YL1, SHISA3, SHPRH, SIAE, SIAH1, SIPA1L2, SIX4, SKIDA1, SLC12A4, SLC16A9, SLC17A5, SLC22A15, SLC25A27, SLC2A13, SLC35D3, SLC35F5, SLC39A6, SLC3A2, SLC8A1, SLC9A2, SLCO4C1, SLF1, SMAD2, SMAD6, SMC2, SMIM8, SNAPC1, SNRNP48, SNX13, SNX16, SNX24, SNX25, SOCS5, SOCS6, SOD2, SORBS1, SOX21, SOX4, SOX7, SP8, SPATA33, SPIDR, SPIRE1, SPOCK3, SPRED1, SSR1, ST6GAL1, ST6GALNAC3, ST8SIA4, STARD9, STC2, STIL, STK35, STK4, STMN3, STRBP, STRN3, STYX, SUGT1, SUMO1, SUMO3, SUN1, SUSD6, SUZ12, SYNCRIP, SYT11, SZRD1, TAB3, TADA3, TAF1A, TAF1B, TAF9, TAOK3, TASP1, TATDN1, TATDN3, TBC1D32, TBC1D8B, TBCCD1, TBL1XR1, TBP, TC2N, TCF12, TCF7, TENT4B, TENT5C, TEP1, TET1, TFDP2, TGM2, THAP2, THAP5, THOC2, THRB, TLCD5, TMA16, TMCC3, TMED4, TMEFF1, TMEM100, TMEM108, TMEM123, TMEM135, TMEM144, TMEM161B, TMEM237, TMEM245, TMEM25, TMEM255A, TMEM45A, TMEM65, TMEM67, TMF1, TMPO, TMTC3, TNNT1, TNRC6A, TOM1L1, TPD52, TPM1, TPM2, TPM4, TPMT, TPRKB, TRAPPC13, TRAPPC2, TRIM13, TRIM2, TRIM23, TRIM35, TRIM7, TRIM8, TRIM9, TRNT1, TSC22D1, TSC22D3, TSLIG1, TSNAX, TSPAN13, TSPAN2, TSPAN7, TTC39C, TTC9C, TUBB8, TUBE1, TXNIP, U2AF2, UBA2, UBE2H, UBE2K, UBE2L6, UBE2V1, UBE2W, UBE3D, UBL5, UBLCP1, UBR3, UBXN7, UFM1, UGGT2, UQCRB, UQCRHL, USF2, USP25, USP31, USP32, USP46, USP6NL, VAMP4, VASH2, VAV3, VCAN, VDR, VEGFA, VGLL3, VLDLR, VWA8, VWDE, WDR17, WDR33, WDR4, WDSUB1, WLS, XRRA1, YAF2, YEATS2, YIPF4, YIPF5, YPEL2, YTHDC2, ZBED11, ZBED4, ZBTB1, ZBTB14, ZBTB21, ZBTB4, ZBTB41, ZBTB6, ZBTB8A, ZC3HAV1L, ZCCHC10, ZCCHC2, ZDHHC11, ZDHHC2, ZEB2, ZFP1, ZFP14, ZFX, ZFYVE16, ZIC3, ZKSCAN3, ZMYM2, ZMYM5, ZMYM6, ZNF148, ZNF169, ZNF175, ZNF184, ZNF197, ZNF2, ZNF202, ZNF226, ZNF23, ZNF236, ZNF250, ZNF264, ZNF267, ZNF273, ZNF276, ZNF277, ZNF292, ZNF326, ZNF354B, ZNF397, ZNF398, ZNF423, ZNF429, ZNF440, ZNF441, ZNF449, ZNF451, ZNF480, ZNF484, ZNF490, ZNF546, ZNF555, ZNF562, ZNF564, ZNF570, ZNF571, ZNF585A, ZNF609, ZNF621, ZNF624, ZNF638, ZNF639, ZNF674, ZNF695, ZNF721, ZNF766, ZNF780A, ZNF8, ZNF800, ZNF823, ZNF83, ZNF92, ZNRF1, ZRANB3, ZXDB, ZYG11A

Column: pone.0079886.s002.xlsx-Down_genes_24_vs_0-Gene_Symbol
Genes (730): AAAS, AAMP, AASDHPPT, AASS, ABCD3, ABCE1, ABCF2, ABT1, ACTB, ACTN1, ACTN4, ADI1, ADISSP, ADPRS, ADRM1, ADSS2, AEN, AFG3L2, AGGF1, AHCYL1, AK1, AKAP1, AKT1, AKT1S1, ALCAM, ALKBH6, ANAPC2, ANKRD13C, ANLN, AP1M1, AP1S1, AP2M1, AP3D1, AP3M1, AP5S1, APH1A, APLP2, ARAF, ARF5, ARFIP2, ARHGAP19, ARHGDIA, ARID1A, ARID4B, ARL2BP, ARL5A, ARL6IP1, ARL6IP4, ARMC6, ARPC4, ASAP1, ASPM, ATP5F1A, ATP6V0B, ATP6V0C, ATP6V0D1, ATRX, ATXN2, ATXN7L3B, B3GNT2, BAG5, BAK1, BANF1, BAX, BAZ1A, BBLN, BCCIP, BCL7C, BIN3, BIRC5, BLMH, BMI1, BRCA1, BRD4, BRD9, BRI3BP, BRMS1, BSDC1, BSG, BTBD2, BTBD3, BUB3, BZW1, BZW2, CAB39, CADM1, CAMK2G, CAP1, CAPNS1, CAPRIN1, CAPZA1, CASD1, CBX5, CCDC124, CCDC71, CCDC86, CCNI, CCNL1, CCNL2, CCP110, CD151, CD81, CD99, CDC14B, CDC20, CDC23, CDC27, CDC37, CDC42BPA, CDC5L, CDCA8, CDK2AP2, CDK4, CDK6, CDK8, CELF2, CENPF, CENPT, CEP20, CERK, CFL1, CHD7, CHMP6, CIAPIN1, CIRBP, CIZ1, CKAP5, CLASP2, CLINT1, CLPTM1, CLSPN, CLTB, CLTC, CLU, CNDP2, CNOT3, CNPY2, COPA, COPB2, COPE, COPG2, COPS7A, CPNE3, CRK, CROT, CSDE1, CSE1L, CSK, CSNK1E, CST3, CTNNB1, CTPS1, CTSA, CYP1B1, DARS2, DCTD, DCXR, DDX17, DDX3X, DEK, DEPDC7, DEXI, DHFR, DHX37, DHX9, DICER1, DIS3L, DKC1, DLAT, DLST, DMAC1, DNAJB6, DRAP1, DSG2, DSP, DUS3L, DUSP3, DZIP3, E2F4, ECT2, EEF1A2, EI24, EIF3B, EIF3M, EIF4A2, EIF4G1, EIF4G2, EIF5, ELAVL1, EMP3, ENSA, EPHX1, EPHX2, ERI3, EXOC5, EXOC6, FAHD1, FAR1, FASN, FASTK, FBXL15, FBXO3, FEM1A, FEN1, FER, FHL1, FLNA, FMR1, FUBP1, FYTTD1, FZD6, G2E3, G3BP1, G3BP2, GALNT11, GANAB, GAPVD1, GAR1, GCAT, GDI1, GEN1, GET3, GFM2, GFUS, GJC1, GLS, GNA11, GNB2, GNG12, GPAA1, GPALPP1, GPS1, GPS2, GPX3, GRINA, GSPT2, GTF3C1, GTSE1, GULP1, H1-0, H1-10, H2AC25, H2AZ2, HAUS6, HCCS, HDAC8, HEXA, HIF1A, HIGD2A, HJURP, HMGB1, HMMR, HMOX1, HNRNPF, HNRNPH2, HNRNPL, HNRNPM, HNRNPUL1, HOXB5, HOXD11, HOXD9, HRAS, HS6ST2, HSP90B1, HSPA5, HSPA9, HSPBP1, HSPH1, HYOU1, IGF2BP1, IKBKG, IL10RB, ILK, IMP3, IMPDH1, IPO11, IPO13, IQGAP1, ITGB1, JAGN1, JMJD1C, KBTBD6, KCTD3, KDELR1, KDM3B, KIF11, KIF23, KIF2C, KLC1, KLHDC10, KLHDC3, KLHL13, KLHL23, KLHL9, KMT5B, KNOP1, KRIT1, LAGE3, LAMP2, LAMTOR1, LANCL1, LARP1, LBR, LGMN, LMAN1, LOXL1, LRRC41, LSM10, LTV1, LUC7L2, LYN, LYPLA1, MACROH2A2, MAEA, MAGED1, MAGED2, MANBAL, MANEA, MANSC1, MAP1B, MAP1LC3B, MAPK6, MAPRE2, MAT2A, MATCAP2, MAZ, MCL1, MCM6, MCM7, MCM8, MCRIP2, MCRS1, ME2, MED13, MED18, MEF2C, MFN2, MFSD1, MGAT4B, MICU1, MKI67, MLEC, MLF2, MOB1A, MPDU1, MRPL12, MRPL2, MRPL20, MRPL38, MRPL4, MRPS16, MRPS27, MSH6, MTA2, MTG1, MTMR14, NAA10, NAA15, NAA40, NADK, NAP1L2, NAP1L3, NAP1L4, NAPA, NAPG, NBN, NCBP2, NCKAP1, NCOR1, NCSTN, NDRG3, NDUFAF4, NDUFV3, NECAP1, NEK1, NKIRAS2, NKX2-5, NOC2L, NOC3L, NOP58, NPLOC4, NR2C2AP, NRDC, NSD1, NSMAF, NSUN2, NT5DC2, NUBPL, NUCKS1, NUDT22, NUP160, NUP50, NUP62, NUS1, OCRL, OGG1, OPA3, OS9, OSBPL8, P3H4, PABPC1, PABPC4, PAPSS1, PAQR3, PARVA, PATZ1, PBX1, PCBD1, PCBP2, PCGF5, PDCD6, PDCD6IP, PDIA3, PDIA4, PDLIM5, PERP, PES1, PEX11B, PFN1, PGLS, PHB2, PHF20L1, PHKG2, PHLDA2, PI4KB, PICALM, PIGT, PIGY, PIN1, PITHD1, PITX1, PJA1, PJA2, PKM, PKN1, PLEKHB2, PLEKHG4, PLK1, PLPBP, PLXNB2, PMPCA, PNISR, PNPLA6, POLE3, POLR1F, POLR2C, POLR2E, PPIA, PPIF, PPP1CB, PPP1R12C, PPP2R1A, PPP4C, PPP4R1, PPP4R3B, PPP6R3, PRC1, PRKAR2A, PRKCSH, PRP4K, PRPF19, PRPF31, PRPF4, PRR22, PRRC2A, PRRC2C, PRSS23, PSMA1, PSMB2, PSMC4, PSMD1, PSMD11, PSMD13, PSMD2, PSMD3, PSME3, PSMG4, PTCD3, PTDSS1, PTGES2, QTRT1, R3HCC1, RAB29, RAB5B, RAB5C, RAB5IF, RAB7A, RACGAP1, RAD23B, RALGDS, RALY, RANBP3, RANBP6, RANGAP1, RASA1, RBFOX2, RBM14, RBM22, RBM27, RBM38, RBM42, RBM5, RBMX, RCC1L, RDX, RFLNB, RIC8A, RIOK1, RNF145, RNF167, RNF220, RNF26, RNF6, RNGTT, RNPS1, RPL7L1, RPS14, RPUSD3, RRP1, RTN4, RWDD4, S100A11, SAFB, SAFB2, SALL2, SAMD1, SAMHD1, SCAMP3, SCYL1, SDHC, SEC23A, SEC23IP, SEPHS2, SERP1, SERPINH1, SH3GLB2, SIGMAR1, SLC12A2, SLC16A1, SLC1A5, SLC25A24, SLC25A32, SLC25A4, SLC35A4, SLC35B1, SLC35B2, SLC35B4, SLC35C1, SLC38A7, SLC4A2, SLC6A8, SLMAP, SMARCB1, SMARCE1, SMC2, SMIM12, SMTN, SNRNP48, SNRPA, SNRPB, SNX17, SOX2, SP1, SPAG9, SPOP, SPRYD4, SPTAN1, SPTLC1, SRI, SRM, SRPRA, SRRM1, SRRM2, SRSF1, SRSF11, SRSF2, SRSF4, SRSF5, SRSF6, SSBP4, SSR1, STARD10, STARD7, STAT1, STIP1, STK25, STK3, STOM, STT3B, STX3, SUB1, SUCO, SUMO3, SUPT4H1, SURF4, SYNCRIP, SYNGR2, SZRD1, TACC3, TADA3, TAF9B, TARS2, TBX1, TCEA1, TCEAL8, TCERG1, TCF4, TCTN1, TDG, TEX10, TEX261, TFDP1, TGFB1, TGS1, THUMPD1, TIMM44, TIMP1, TM9SF2, TM9SF3, TMBIM6, TMED9, TMEM106B, TMEM129, TMEM134, TMEM168, TMEM170A, TMEM177, TMEM183A, TMEM41A, TMEM68, TMEM9B, TMPO, TNPO2, TNPO3, TOE1, TOMM22, TOMM34, TOP1, TOP2A, TOR3A, TPGS1, TPM3, TPRA1, TRA2A, TRAPPC1, TRAPPC8, TRIM28, TRMU, TSPAN3, TSPYL1, TST, TTLL12, TUBB, TUBGCP3, TUBGCP5, TULP3, TWF1, TXN2, TXNRD2, TYW3, UBA1, UBAP2L, UBE2A, UBE2C, UBE2L3, UBE2S, UBE4A, UBLCP1, UQCRC1, USP10, USP14, USP46, USP8, UTP20, UTP25, VCAN, VCP, VKORC1L1, VPS45, WAC, WAPL, WASHC4, WDR33, WDR45B, WDR46, WDR48, WDR73, WDR77, WIPI2, WSB1, WTAP, XPO4, XXYLT1, YIF1B, YIPF3, YIPF5, YWHAB, YWHAE, YWHAZ, ZDHHC16, ZFC3H1, ZFR, ZKSCAN1, ZMPSTE24, ZNF140, ZNF148, ZNF189, ZNF207, ZNF226, ZNF24, ZNF248, ZNF268, ZNF275, ZNF300, ZNF302, ZNF345, ZNF428, ZNF440, ZNF45, ZNF503, ZNF551, ZNF552, ZNF559, ZNF586, ZNF638, ZNF644, ZNF703, ZNF771, ZXDC, ZYX

Column: pone.0079886.s007.xlsx-Upregulated_miRNAs-Unnamed_3
Caption: **Data S7**  List of predicted targets of differentially regulated miRNAs using miRecords and Targetscan software. (XLSX)  Click here for additional data file
Genes (92): ABCB9, ACSL4, ACVR1B, ADCY6, ADGRL3, AKAP1, ANKFY1, AP3D1, ARFGAP2, ASH1L, BCL2, BTBD7, C6orf120, CACNB1, CDC40, CDKN1B, CELF5, CLTC, COX19, CREB5, CSNK1G1, CSRP1, CST9, DAG1, DDX3X, DIRAS1, DYRK2, E2F1, E2F3, EGR3, EHHADH, EIF4G3, ELAVL2, ERBB4, ESR1, FOXL2, GLG1, GOPC, HIRA, HMGA2, HOXC8, HRAS, KCNAB3, KIAA0930, KPNA3, LIN28A, LRP6, MCTP2, MEAF6, MEPCE, MMP19, NAALADL2, NAPB, NCOA3, NDST1, NEXMIF, NLGN3, NLK, NR4A3, NRCAM, NTRK2, ONECUT2, ORC2, PABPN1, PNKD, POU4F2, PRDM8, PTEN, PTPRD, PTPRT, RANBP17, RARG, RBM12B, RBM26, RIMBP2, RIMS4, RMND5A, RND3, S1PR1, SELENOT, SINHCAF, SLC34A2, SLC40A1, SMAD1, SMARCA5, TLK2, TMPRSS5, TP53I11, TP53INP2, UBE2D2, WDR47, ZFPM2

Column: pone.0079886.s007.xlsx-Upregulated_miRNAs-Unnamed_4
Caption: **Data S7**  List of predicted targets of differentially regulated miRNAs using miRecords and Targetscan software. (XLSX)  Click here for additional data file
Genes (95): ACSL4, ACTN1, ACVR2B, AFF2, AFF4, AJAP1, AMMECR1L, AP1AR, ARID5B, ARK2C, ATXN1, B3GALT6, BACE1, BDNF, BTBD7, BTN2A1, CAMTA1, CDC14B, CDC42SE2, CEP350, CHKB, CNOT6L, CREB1, CSNK1G1, DHTKD1, DYNC1LI2, EIF2S1, EIF3J, EVI5L, FEZF2, FOXC1, GDF6, GNA13, GRIA2, H2AX, HIC2, HMGA2, HOXB7, HSF2, IGF2, KDM2A, LBR, LRCH2, LRP2, MAFB, MAP1B, MAPRE1, MEF2C, MTFR1, MTURN, N4BP1, NALF2, NAV1, NDST1, NEDD4L, NOTCH1, OGN, ONECUT2, PAFAH1B1, PBRM1, PDPN, PPM1E, PPP1R12A, PRRT2, PTBP3, PTGFR, PURB, RAD9A, SATB1, SCYL3, SERP1, SH3BGRL3, SHMT2, SLC35F1, SLC9A8, SMC1A, SNIP1, SON, STAT2, SYNPO2, SYT6, SZRD1, TACC2, TAL1, TBX1, TCERG1L, TFAP2C, TLNRD1, TPPP3, TRIM36, TRIM71, YTHDF3, ZCCHC3, ZFAND3, ZNRF1

Column: pone.0079886.s007.xlsx-Upregulated_miRNAs-Unnamed_5
Caption: **Data S7**  List of predicted targets of differentially regulated miRNAs using miRecords and Targetscan software. (XLSX)  Click here for additional data file
Genes (96): ABCA1, ABCC10, ABO, ADCY1, AFF2, AFF4, AGO2, AHCTF1, AK3, ANKRD45, ARID2, ATP1B4, ATP8A2, ATXN1, AUP1, AXIN2, BICD2, BNC2, BTRC, BZW2, C1orf21, C6orf120, CALD1, CASZ1, CDC25A, CEBPB, COL12A1, COL6A3, DBH, DCAF7, DENND6A, DLL1, DOCK4, ELOVL7, FAM149B1, FBXL5, FBXW11, G3BP2, GALNT7, GLRA2, GNG2, GPC6, GTF2H1, IL1RAPL1, INAVA, ITGB3BP, JADE2, KCNAB2, KLC2, KLF11, KPNA1, LLGL1, MACIR, MAP4K3, MAT2A, MATR3, MBD6, MN1, MPDU1, MRFAP1, MYC, MYH9, MYO1D, NHLH1, NIPAL3, NRXN1, ONECUT1, OSBPL6, PPP1CA, PRICKLE2, PRSS8, PRX, RAVER2, RBM24, RET, RHOG, RNF41, RSBN1, SLC46A3, SMG7, SORT1, SOS1, SOX12, SPOCK2, STAG2, STRADB, TP53INP1, TRIB2, UGDH, ULK2, WBP2, YWHAZ, ZBTB18, ZFC3H1, ZIC4, ZNF606
